Gene lists read by software from the paper's tables and supplementary files (Rummagene). Names were converted to human gene symbols, whatever the organism studied; row order is not kept.

Genes (12): LRIT3 GRK1 GRM6 CACNA2D4 SLC24A1 TRPM1 RLBP1 GPR179 CACNA1F RHO RPE65 PDE6B
Column: 12967_2025_Article_6392.nxml-Table_1-Disease

Genes (6): CHM BLOC1S3 CYP4V2 FGFR3 AMD1 ABCA4
Column: 12967_2025_Article_6392.nxml-Table_3-Disease

Paper: PMC11969737
